Paper: PMC4833664
Source: Rummagene, which extracts columns of genes from supplementary tables. Genes are given as human symbols even where the study used another organism, and not in the table's order.

Column: v1.xml-Table_2-p53_binding_partner
Genes (5): CHCHD4, POLG, TFAM, RECQL4, SSBP1
